Paper: PMC10984850 (part 2 of 2)
Gene lists read by software from the paper's tables and supplementary files (Rummagene). Names were converted to human gene symbols, whatever the organism studied; row order is not kept.

Column: 23354Table_S11.xlsx-profile_0-Unnamed_2
Genes (2117): A1BG AARS1 AARSD1 ABCA13 ABCA3 ABCB6 ABCB8 ABCC1 ABCC10 ABCC11 ABCC2 ABCC8 ABCD1 ABHD11 ABHD12 ABHD14A ABHD6 ABTB1 ACACA ACACB ACAD10 ACAD9 ACADS ACAP1 ACBD4 ACO2 ACOT7 ACOX1 ACSF3 ACSL6 ACSS2 ACTG1 ACTN3 ACTR1A ADAM15 ADAMTS10 ADAMTS13 ADAMTSL5 ADARB1 ADCK1 ADCK2 ADCY1 ADCY7 ADGRB3 ADIPOR2 ADM ADORA1 AGAP3 AGBL3 AGBL5 AGO1 AHCY AHDC1 AIG1 AK2 AKNA AKR1A1 AKR7A2 AKT1S1 ALAD ALDH4A1 ALDH8A1 ALDOA ALG1 ALKBH7 ALPK1 AMDHD2 AMIGO2 AMMECR1 AMOTL2 AMT ANAPC2 ANGPTL2 ANKFY1 ANKHD1 ANKLE2 ANKMY1 ANKRD16 ANKRD23 ANKRD33B ANKRD39 ANKRD45 ANKS3 ANKS6 ANTKMT ANXA11 ANXA5 AOPEP AP2B1 AP2S1 AP3S2 AP4M1 AP5Z1 APBA3 APEH APMAP APRT AQP11 ARAF ARAP1 ARF3 ARFGAP1 ARFIP2 ARFRP1 ARHGAP23 ARHGAP31 ARHGDIA ARHGDIG ARHGEF1 ARHGEF10L ARHGEF2 ARL2 ARL4A ARL6IP4 ARMC5 ARNT ARPC1A ARPC1B ARPC3 ARPC4 ARPC5 ARPIN-AP3S2 ARRDC1 ARRDC2 ARVCF ASIC1 ASL ASPNAT ATAD3A ATF4 ATF5 ATG16L2 ATG2A ATG3 ATG4D ATG9A ATG9B ATIC ATOSB ATP13A1 ATP1B3 ATP2C1 ATP5F1B ATP5F1E ATP5MC1 ATP5PB ATP5PD ATP5PO ATP6V0A2 ATP6V0C ATP6V0E2 ATP8B3 ATP9A ATP9B ATPAF1 ATPSCKMT ATRN ATXN10 ATXN7L3 AURKAIP1 B2M B3GALT4 B3GALT6 B3GNT9 B4GALNT3 B4GALT2 B4GALT7 BABAM1 BABAM2 BAD BAG1 BAG6 BAHCC1 BAK1 BANF1 BAP1 BAX BBLN BBS1 BCAT1 BCKDHA BCL2L1 BCL7B BCORL1 BEND3 BEST1 BICRAL BKGD BLOC1S1 BLOC1S4 BMERB1 BMF BMS1 BOC BOLA2 BOLA2B BOLA3 BOP1 BORCS6 BORCS8 BRD9 BRMS1L BRPF3 BST1 BTNL9 C11orf68 C12orf57 C12orf76 C14orf93 C19orf44 C19orf53 C19orf81 C1QBP C1QTNF12 C1QTNF2 C1RL C1orf216 C2CD2L C2orf68 C2orf81 C3orf62 C4A C4BPB C6orf120 C8orf58 C8orf82 C9orf85 CA11 CABLES2 CACHD1 CACNB1 CACNB3 CACNG4 CAD CALCRL CALD1 CAMK2N2 CAND1 CANT1 CAPN5 CAPZA2 CAPZB CARD14 CARD8 CASK CASKIN2 CASP4 CASP7 CASTOR2 CAT CATIP CBFA2T2 CC2D1A CC2D1B CCAR2 CCDC106 CCDC107 CCDC116 CCDC124 CCDC134 CCDC136 CCDC159 CCDC32 CCDC57 CCDC8 CCDC85C CCDC9 CCDC92 CCHCR1 CCM2 CCNF CCNL2 CCNQ CCS CCT5 CCT6A CCT7 CD24 CD2BP2 CD320 CD58 CDC16 CDC34 CDC42EP2 CDC42EP4 CDC42EP5 CDCA5 CDHR2 CDIPT CDK10 CDK13 CDK2 CDK3 CDK4 CDKL1 CDKN2B CDKN3 CDT1 CEBPB CENPN CENPX CEP131 CEP72 CERCAM CERS1 CFAP119 CFAP157 CFAP44 CFAP70 CFD CFL1 CFLAR CHCHD3 CHCHD4 CHCHD5 CHD1L CHD3 CHKB CHLSN CHMP1A CHMP6 CHN1 CHRNB1 CHST7 CHTF18 CIAO1 CIAO3 CIC CIITA CINP CITED4 CLBA1 CLDN15 CLDND2 CLIP2 CLK4 CLN3 CLN6 CLNS1A CLPTM1 CLSTN3 CLTA CLTB CLTC CMBL CMC1 CMSS1 CMTM7 CNIH1 CNKSR3 CNN2 CNNM1 CNNM3 CNPY3 COA3 COA4 COBL COG1 COG7 COL18A1 COLGALT1 COMMD3-BMI1 COMMD4 COMT COPS5 COPS7A COPZ1 CORO1A CORO1C CORO7 COTL1 COX14 COX15 COX20 COX5A CPAMD8 CPLANE2 CPNE8 CPSF6 CPT1B CPT1C CPTP CPZ CRACR2B CRAMP1 CRAT CREB3 CRELD1 CRLF1 CRY2 CRYGS CSE1L CSK CSNK1D CSRNP1 CSTF2T CSTF3 CSTPP1 CTCF CTDNEP1 CTDSP2 CTPS1 CTSF CTSH CTSK CUBN CUEDC1 CUEDC2 CUL2 CUL3 CUL4A CYB561D1 CYB5R1 CYCS CYFIP1 CYP2D7 CYP8B1 DACT3 DALRD3 DAP3 DAPK3 DAZAP1 DBNL DBP DCAF11 DCAF5 DCHS1 DCTN2 DDA1 DDIT3 DDRGK1 DDX23 DDX39A DDX39B DDX41 DDX49 DDX51 DEDD2 DEF8 DELE1 DENND2D DENND3 DENND4B DENND6B DERPC DESI1 DEXI DFFA DGAT1 DGKD DGKQ DGKZ DHDDS DHFR DHPS DHRS11 DHRS3 DHRS4L2 DHX30 DHX34 DHX38 DHX57 DIAPH1 DIPK1A DIPK1B DIRAS1 DLAT DLX3 DLX5 DMAC2 DMC1 DMXL2 DNAAF19 DNAH1 DNAH14 DNAJB12 DNAJB2 DNAJC1 DNAJC25 DNAJC5 DNALI1 DNASE1 DNASE2 DNHD1 DNLZ DNPEP DOC2A DOCK3 DOCK6 DOK3 DOK7 DOLPP1 DPAGT1 DPH1 DPYS DPYSL2 DPYSL4 DQX1 DR1 DRG2 DSP DTYMK DUS1L DUS3L DVL1 DYNLL2 DYNLRB1 DYNLT2 DYRK2 E2F1 E4F1 EARS2 EBLN2 EBNA1BP2 ECHDC1 ECI1 ECPAS EED EEF1AKMT3 EEF1AKMT4 EFHC1 EFNA4 EFNB1 EFNB3 EGLN2 EGR3 EHBP1L1 EHD3 EHD4 EID2 EIF1AD EIF2B2 EIF2B4 EIF2B5 EIF2D EIF3B EIF3D EIF3G EIF3I EIF3L EIF4A3 EIF4EBP1 EIF5AL1 EIF6 ELAC2 ELMOD3 ELOVL1 ELP5 ELP6 EMC6 EMC9 EMILIN1 ENDOG ENGASE ENKD1 ENO1 ENSA ENTPD6 EPHA7 EPHX4 EPM2A EPOP EPOR EPPK1 EPS8L1 ERBB3 ERCC1 ERCC2 ERGIC1 ERH ERI3 ERV3-1 ESYT1 ETF1 ETNK2 EVI5L EVL EXOC3L1 EXOC7 EXOC8 EXOSC2 EXOSC4 EXOSC5 EXPH5 EXT2 EYA3 F10 F2R F2RL2 F3 F8A1 FAAP100 FAAP20 FADD FAF1 FAM120AOS FAM131A FAM156B FAM162A FAM171A1 FAM185A FAM193B FAM217B FAM219A FAM234A FAM234B FAM3A FAM50A FAM89A FAM89B FANCG FARSA FASTKD4 FASTKD5 FAXDC2 FBL FBLIM1 FBRS FBRSL1 FBXL17 FBXO31 FBXO7 FCGRT FCHSD1 FCSK FDPS FDX2 FDXR FECH FEM1A FERMT3 FGF11 FHIP2B FHOD1 FIBP FIS1 FITM2 FJX1 FKBP2 FKBP3 FKBP4 FKBP5 FLOT2 FLRT2 FLT3LG FLYWCH1 FMC1 FMNL3 FN3K FNDC10 FOCAD FOLR1 FOXD4L1 FOXK2 FOXM1 FOXP2 FOXP4 FOXRED1 FPGS FRMPD3 FSD2 FSTL3 FTH1 FTSJ3 FUS FUT1 FXR2 FZR1 GAA GALE GALK1 GALM GALNT12 GALT GART GATD1 GATD3 GBA1 GBA2 GBP2 GBX2 GCDH GCN1 GCSH GDI1 GEMIN4 GET4 GFER GFI1 GGA1 GGA2 GGT1 GGT7 GIPC1 GK5 GLI1 GLI4 GLIPR2 GLRX3 GLRX5 GLUD1 GLYCTK GMEB2 GMPPB GMPR2 GMPS GNB1L GNL1 GOLGA6L10 GORASP1 GPHRA GPI GPR107 GPR153 GPR180 GPR75 GPRC5C GPS1 GPX4 GPX8 GRAMD1A GRAMD1B GRAMD4 GRB14 GRB2 GRK2 GRK4 GSK3B GSN GSPT1 GSS GSTK1 GSTM4 GTF2E2 GTF2IRD1 GTF2IRD2 GTF3A GTPBP1 GTPBP2 GTPBP3 GTPBP6 GUK1 GXYLT2 GYS1 H2AC6 H2AZ2 H2BC11 H2BC15 H3C2 HACL2 HADHA HAPLN4 HARS2 HAX1 HBQ1 HDAC10 HDAC2 HDAC5 HDAC6 HDDC3 HDGFL2 HDLBP HECA HECTD4 HEG1 HEMK1 HEMK2 HGH1 HINT2 HK1 HM13 HMBS HOMER3 HOMEZ HOXA10 HOXB13 HP HPGD HRAS HRH1 HRNR HS1BP3 HS6ST1 HSF1 HSF4 HSPA9 HSPBP1 HTN1 HTR2B HTRA2 HUS1 HUWE1 HYAL2 HYI IBA57 ID1 IDH3B IDNK IER5 IFIT1 IFITM2 IFT140 IFT80 IGFLR1 IKBKE IKBKG IL11 IL11RA IL17RA IL18BP IL21R IL6R IL6ST IMP4 IMPDH1 INAFM1 INF2 ING4 INO80 INO80E INPP5A INPP5J INSR INTS1 INTS11 INTS4 INTS5 INTU INVS IPO4 IQCE IRF2BP1 IRF2BPL IRGQ IRX4 ISG15 ISG20L2 ISOC2 IST1 ISY1-RAB43 ITGA3 ITGA7 ITGB8 ITPRIP JAG2 JAK1 JCAD JKAMP JMJD4 JMJD8 JPT2 JSRP1 KANK3 KANSL3 KAT5 KAT8 KATNAL2 KAZALD1 KCNAB2 KCND1 KCNH2 KCNJ11 KCNJ14 KCNMB3 KCNMB4 KCNQ2 KCTD11 KCTD17 KCTD6 KDM2B KDM4B KDM4C KDM8 KEAP1 KGD4 KIAA0930 KIAA1614 KIF17 KITLG KLC1 KLC2 KLF3 KLHL17 KLHL21 KLHL33 KLHL36 KLHL4 KLHL5 KNDC1 KPNA1 KPNA5 KPTN KRABD4 KRAS KRT18 KTI12 KXD1 KYAT1 LAMA1 LAMTOR1 LAP3 LAS1L LASP1NB LAT2 LDAF1 LDHA LEMD2 LETM1 LETMD1 LGALS3 LHX6 LIMK1 LIMS2 LIMS4 LIN7B LITAF LMAN2L LMCD1 LMF1 LMNTD2 LMTK1 LMX1B LNX2 LOXL2 LPAR1 LPCAT3 LPIN3 LRP12 LRRC23 LRRC3 LRRC34 LRRC37A LRRC45 LRRC47 LRRC4B LRRC75A LSM2 LUC7L LURAP1L LY6G5B LYG1 LYN LYPLA2 LYSMD1 LZTR1 MAB21L2 MACF1 MACROD1 MAD2L2 MAF1 MAFA MAFF MAFK MAGED1 MAGED2 MAGEF1 MAGIX MAMDC4 MAML3 MAMLD1 MAN1B1 MANBAL MANF MAP2K5 MAP3K11 MAP3K12 MAP3K14 MAP4K2 MAP6D1 MAP7D1 MAPK12 MAPK14 MAPK8IP1 MAPK8IP3 MAPKAPK2 MAPT MARCHF2 MARCHF9 MARS1 MAST2 MAST3 MATCAP1 MBOAT4 MBTPS1 MCAT MCEE MCF2L MCFD2 MCL1 MCRIP2 MDC1 MDP1 ME2 MEA1 MED22 MED24 MED26 MED31 MEF2B MEFV MEGF9 MELTF METAP1D METRNL METTL24 METTL26 METTL27 METTL2A METTL5 MFAP5 MFN2 MFSD6 MICAL1 MICALL1 MICOS13 MIGA2 MINDY1 MISFA MISP3 MIX23 MKRN1 MKRN3 MLIP MMAB MMACHC MMADHC MMP15 MNX1 MOB3A MOCS3 MOGS MON1A MORN1 MORN3 MOV10 MOXD1 MPDU1 MPI MPP3 MPV17L2 MREG MRFAP1 MRM1 MRPL1 MRPL12 MRPL16 MRPL17 MRPL28 MRPL33 MRPL38 MRPL40 MRPL42 MRPL43 MRPL48 MRPL51 MRPL52 MRPL57 MRPL9 MRPS12 MRPS15 MRPS18C MRPS2 MRPS23 MRPS24 MRPS26 MRPS30 MRPS34 MRPS5 MSANTD3 MSRB1 MSTO1 MTCH2 MTCL1 MTFMT MTFP1 MTG1 MTHFD1 MTHFS MTHFSD MTREX MTSS2 MTX1 MUC4 MUTYH MVD MXD4 MXRA7 MXRA8 MYBBP1A MYBL2 MYD88 MYG1 MYL12A MYL6B MYO1F MYPN NAA10 NAA60 NACA NACC1 NACC2 NAGLU NANS NAT9 NBAS NBDY NBEAL2 NBL1 NCBP2AS2 NCKIPSD NCLN NCS1 NDOR1 NDST1 NDST2 NDUFA1 NDUFA10 NDUFA11 NDUFA2 NDUFA3 NDUFA7 NDUFAF8 NDUFB7 NDUFS2 NDUFS6 NDUFS7 NDUFS8 NDUFV1 NDUFV2 NECAB3 NECTIN2 NELFCD NEU1 NEU3 NEURL4 NF2 NFIL3 NFKB2 NFKBIL1 NFS1 NHERF1 NIBAN2 NIBAN3 NICOL1 NIPSNAP1 NIT1 NLGN3 NMRAL1 NMT1 NMT2 NMU NOC2L NOC4L NOL3 NOL6 NOM1 NONO NOP16 NOP9 NOVA2 NOXA1 NPIPA1 NPIPA2 NPIPA9 NPIPB12 NPIPB2 NPIPB3 NPLOC4 NPPC NPTXR NQO2 NR2C2 NRARP NRSN2 NSMCE1 NSMF NT5C NT5C3B NT5DC1 NUBP1 NUDC NUDT1 NUDT16L1 NUDT2 NUDT22 NUDT5 NUDT9 NUP155 NUP188 NUP205 NUPR1 NUTF2 NUTM2D NUTM2G NXN NXPE3 OAZ3 OBSCN OBSL1 OCEL1 OGA OGDH OGDHL OGFOD2 OGFR OLFM2 OPA3 OPN3 OPRL1 OR10A2 OR10K1 OR2T33 ORAI1 ORMDL2 OS9 OSGEP OSGIN1 OSGIN2 OST4 OTUD5 OXLD1 OXTR P3H1 P4HA1 PACS2 PACSIN3 PALD1 PANK2 PAQR4 PAQR8 PARD6A PARP4 PATZ1 PAXBP1 PAXX PBDC1 PBX4 PCBD2 PCDHB2 PCED1A PCNX3 PCSK6 PCYT1A PCYT2 PDE4C PDE6D PDLIM5 PDXK PDZD11 PDZK1 PEMT PEPD PER1 PES1 PEX11G PEX19 PEX26 PEX39 PEX6 PFAS PFKL PFKM PGAP6 PGBD1 PGD PGM1 PGP PGPEP1L PHB1 PHB2 PHC1 PHETA1 PHF23 PHKA2 PHKG2 PHLDB1 PHPT1 PHYH PHYHD1 PI4K2A PICK1 PIEZO1 PIGB PIGO PIGQ PIGS PIGZ PIH1D1 PIK3CB PIN4 PIP4K2B PIP4P1 PIR PITPNA PITPNM1 PITX3 PKD1 PKD1L2 PKN3 PKP1 PLA2G12A PLA2G15 PLA2G4B PLA2G6 PLAAT4 PLAUR PLCB2 PLCD3 PLCG1 PLCXD1 PLEKHH1 PLEKHH2 PLEKHH3 PLEKHO1 PLIN1 PLIN4 PLXNB1 PLXNB2 PMF1 PMF1-BGLAP PML PMPCA PMPCB PNKD PNKP PNMA1 PNMA2 PNO1 PNPLA2 PNRC1 POC1A POFUT1 POLD1 POLD2 POLDIP2 POLE POLE2 POLG POLM POLR2E POLR2G POLR2I POLR3E POLRMT POMGNT2 POMT2 POP5 PPA1 PPAN PPAT PPFIA4 PPIB PPIC PPIF PPM1F PPM1G PPM1M PPME1 PPP1R12C PPP1R37 PPP1R3F PPP2R2D PPP2R3B PPP2R5D PPP4R1 PRAME PRDM11 PRDM8 PRDX1 PRKAA1 PRKAG2 PRKCH PRKD3 PROCR PRODH PRPF39 PRPF40B PRPF8 PRPS1 PRR13 PRRC2A PRSS16 PRTN3 PRX PRXL2B PRXL2C PSD4 PSG7 PSKH1 PSMB10 PSMB5 PSMC1 PSMC3 PSMD13 PSMD4 PSMD8 PTAFR PTBP1 PTCH1 PTCH2 PTDSS2 PTGES3L-AARSD1 PTGR1 PTGR3 PTK2 PTOV1 PTPMT1 PTPN12 PTPN23 PTPN9 PTPRA PTPRJ PTPRS PUS3 PVR PWP2 PWWP3A PXMP2 PYGB QRICH2 QSER1 QTRT1 R3HDM2 RAB24 RAB31 RAB39A RAB39B RAB3D RAB40B RAB5C RABEP2 RABEPK RAD23B RAD51D RAD52 RAI1 RANBP10 RANBP6 RANGRF RAPGEFL1 RARA RASD2 RASSF1 RASSF7 RASSF9 RAVER2 RBFA RBIS RBL1 RBM14 RBM14-RBM4 RBM15B RBM42 RBM5 RBM7 RBM8A RBMXL1 RCN3 RDH14 REC8 REEP2 REEP3 REEP4 REEP6 RELA RET RETREG2 REX1BD RFC2 RFC5 RFK RFX2 RFXAP RGS10 RGS4 RHBDD2 RHBDF1 RHOC RHOQ RHOT2 RHOU RIC8A RILP RING1 RINL RITA1 RNASEH2A RNASEH2B RND2 RNF123 RNF187 RNF220 RNF26 RNF39 RNF43 RNFT2 RNH1 ROGDI RPAP1 RPL34 RPL36AL RPN1 RPS19BP1 RPS26 RPS6KA1 RPS6KA3 RPS6KB2 RPTOR RPUSD1 RPUSD3 RRP1B RRP36 RSAD1 RSBN1 RSPH3 RTBDN RTEL1 RTN4RL2 RUBCN RUSC1 RUSC2 RUSF1 RUVBL2 RWDD2A RWDD2B RXRB S100A6 S1PR3 SAAL1 SAC3D1 SAMD14 SAMD5 SARAF SARNP SARS2 SBF1 SCAF4 SCARA3 SCARF1 SCD SCG5 SCLY SCO1 SCP2 SCRN2 SDC2 SDHAF1 SEC14L2 SEC16A SEC22B SECTM1 SELENOW SEM1 SEMA4F SENP3 SEPHS2 SEPTIN3 SEPTIN6 SEPTIN8 SERPINE1 SERTAD1 SETD9 SF1 SF3B3 SF3B5 SFTPB SFXN1 SFXN2 SGCB SGK2 SGSH SGSM2 SGSM3 SH3BGR SH3BP1 SH3BP2 SH3GL1 SH3GLB2 SH3PXD2A SH3PXD2B SHARPIN SHB SHC1 SHF SHISA9 SIDT2 SIGIRR SIK2 SIK3 SIPA1 SIRT2 SIRT6 SIX4 SKIC2 SLC11A1 SLC12A4 SLC12A7 SLC16A6 SLC17A7 SLC17A9 SLC20A2 SLC22A31 SLC22A5 SLC25A10 SLC25A11 SLC25A18 SLC25A28 SLC25A33 SLC25A39 SLC27A1 SLC27A4 SLC30A5 SLC33A2 SLC35A4 SLC35E2B SLC35E4 SLC35F2 SLC35F6 SLC37A2 SLC37A4 SLC39A3 SLC39A7 SLC39A8 SLC39A9 SLC3A2 SLC45A1 SLC45A4 SLC47A2 SLC4A2 SLC4A3 SLC52A2 SLC66A2 SLC67A1 SLC7A1 SLC7A5 SLC7A6 SLC8B1 SLFN14 SLIRP SLX9 SMAD9 SMARCA4 SMARCD2 SMARCD3 SMG5 SMG9 SMIM1 SMIM12 SMIM20 SMIM22 SMIM7 SMPD1 SMPD2 SMPD4 SMTN SMU1 SMUG1 SNAI1 SNAPC2 SNAPC4 SND1 SNF8 SNORC SNRNP200 SNRNP25 SNRNP70 SNRPD3 SNRPN SNTA1 SNX17 SNX9 SOCS1 SOD1 SOWAHC SPAAR SPACA6 SPACDR SPAG1 SPAG5 SPATA20 SPATA24 SPATA31H1 SPCS3 SPDYE10 SPDYE17 SPDYE2B SPDYE6 SPEF1 SPHK2 SPIRE2 SPMIP1 SPMIP4 SPNS1 SPOPL SPOUT1 SPPL2B SPR SPRING1 SPRY4 SPRYD4 SPSB2 SPTAN1 SPTBN1 SPTBN4 SPTLC2 SQSTM1 SRC SREBF1 SRF SRRT SRSF1 SRSF9 SSBP4 SSU72 ST3GAL2 ST3GAL3 ST6GAL1 ST8SIA5 STAM STARD10 STAT1 STING1 STIP1 STK10 STK16 STK25 STK32C STMN1 STMP1 STOX2 STX4 STX5 STYXL1 SUPT4H1 SUPT5H SV2A SVIL SYMPK SYNGR1 SYNGR2 SYNPO SYT12 SZRD1 SZT2 TACO1 TAF11 TAF1C TAF6L TANGO2 TATDN2 TAX1BP3 TBC1D20 TBC1D28 TBC1D4 TBC1D8B TBC1D9B TBCD TBL2 TBL3 TCAP TCEAL3 TCF25 TCF3 TCIRG1 TEAD2 TEDC1 TEDC2 TEKTIP1 TELO2 TEN1 TENT5A TEPSIN TERF2IP TERT TESK1 TESPA1 TFCP2L1 TFEB TFEC TGFB3 THAP11 THAP3 THBS3 THEM6 THNSL2 THOC5 THOP1 THRA THY1 TIGD1 TIMELESS TIMM10 TIMM13 TIMM23B TIMM50 TIMM8B TIMP2 TIPE3 TK1 TK2 TLCD3A TLCD5 TLL2 TLN1 TM7SF2 TM7SF3 TMA7 TMC6 TMED10 TMED3 TMEM101 TMEM106C TMEM107 TMEM120A TMEM123 TMEM126B TMEM127 TMEM130 TMEM141 TMEM147 TMEM167B TMEM170B TMEM177 TMEM183A TMEM187 TMEM198 TMEM203 TMEM221 TMEM234 TMEM237 TMEM250 TMEM254 TMEM259 TMEM44 TMEM54 TMEM63A TMEM79 TMEM94 TMEM98 TMT1A TMTC4 TMUB2 TNFAIP3 TNFSF9 TNIP1 TNIP2 TNN TNNT1 TNS1 TOE1 TOM1 TOM1L2 TOMM22 TOMM40 TOMM40L TOMM5 TONSL TOP3A TPCN1 TPCN2 TPI1 TPM4 TPRG1L TPRN TPST2 TRABD2A TRAF3 TRANK1 TRAP1 TRAPPC14 TRAPPC4 TRAPPC9 TRERF1 TRIM16 TRIM2 TRIM23 TRIM27 TRIM34 TRIM41 TRIM66 TRIM69 TRIM72 TRIM73 TRIP10 TRMT1 TRMT2A TRMT61A TRMU TRPM4 TRPT1 TSEN34 TSLIG1 TSLIG3C TSNARE1 TSPAN10 TSPAN17 TSPAN31 TSPYL1 TSR1 TSR3 TSSK4 TSTD3P TTC23 TTC27 TTC38 TTC39B TTC9 TTLL12 TTLL3 TUBA1B TUBB TUBB2A TUBB2B TUBB4B TUBB6 TUBGCP2 TUBGCP6 TUFM TXN TXNDC12 TXNL4A TXNRD2 TYSND1 UBA2 UBALD1 UBALD2 UBAP2L UBE2D2 UBE2D4 UBE2O UBE2Q1 UBE4A UBL4A UBQLN4 UBR4 UBXN1 UBXN2B UBXN6 UCK1 UFC1 ULBP3 UNC13B UNC45A UQCC1 UQCC2 UQCC4 UQCC6 UQCRC1 URB2 URI1 UROS USF1 USP27X USP38 USP39 USP42 USP5 UTP25 UTS2R VAMP1 VARS1 VASN VASP VAT1 VAV2 VEGFB VKORC1 VPS18 VPS26B VPS37C VPS39 VPS51 VPS52 VPS54 VPS9D1 VSIG10L VSTM4 WBP1L WDFY3 WDR13 WDR17 WDR18 WDR27 WDR45 WDR54 WDR6 WDR73 WDR77 WDR82 WDR83 WDR86 WDR90 WEE1 WIPF3 WIPI1 WNK4 WSB2 WWP1 WWTR1 XAB2 XBP1 XPO1 XPO7 XRCC2 XRCC6 XYLT2 YARS1 YBEY YDJC YIPF4 YJEFN3 YKT6 YOD1 YRDC ZBED5 ZBED8 ZBTB4 ZC3H12C ZC3H12D ZC3H4 ZC3HAV1 ZDHHC23 ZEB2 ZER1 ZFHX2 ZFP36L2 ZFP41 ZFP64 ZFPM1 ZFTA ZFTRAF1 ZFYVE19 ZFYVE27 ZFYVE28 ZIC3 ZKSCAN3 ZMAT2 ZMIZ2 ZMYND15 ZNF117 ZNF205 ZNF213 ZNF219 ZNF221 ZNF230 ZNF233 ZNF234 ZNF248 ZNF263 ZNF276 ZNF282 ZNF286A ZNF296 ZNF316 ZNF317 ZNF32 ZNF331 ZNF333 ZNF33B ZNF341 ZNF354C ZNF362 ZNF384 ZNF398 ZNF41 ZNF417 ZNF428 ZNF441 ZNF442 ZNF467 ZNF471 ZNF480 ZNF496 ZNF500 ZNF511 ZNF514 ZNF516 ZNF517 ZNF524 ZNF575 ZNF592 ZNF619 ZNF628 ZNF629 ZNF639 ZNF646 ZNF653 ZNF681 ZNF687 ZNF692 ZNF696 ZNF697 ZNF699 ZNF70 ZNF707 ZNF708 ZNF711 ZNF746 ZNF764 ZNF775 ZNF776 ZNF784 ZNF786 ZNF790 ZNF792 ZNF808 ZNF888 ZNHIT1 ZNHIT2 ZNRF3 ZPR1 ZSCAN18 ZSWIM1 ZSWIM4 ZSWIM5 ZYX ZZEF1
